Source: Rummagene, which extracts columns of genes from supplementary tables. Genes are given as human symbols even where the study used another organism, and not in the table's order.

Genes (11): CNTN2, GLI1, HMGN5, LMO1, MYCN, SBSN, SPARC, TGM3, TMEM140, UCHL1, WNT3
Column: 41598_2022_Article_20244.nxml--Gene_symbol
Caption: of 752 were differentially expressed genes in the antler and osteosarcoma, out of which **4**  11 oncogenes associated with antler developmentT25CNTN2GLI1HMGN5LMO1MYCNSBSNSPARCTGM3TMEM140UCHL1WNT3

Genes (48): ACP5, BGLAP, CKB, COL1A1, COL1A2, COL2A1, COL3A1, CRABP1, CST3, CST6, EEF1A1, FABP5, FTH1, GAPDH, IBSP, IFITM5, KRT14, LGALS1, MGP, MMP13, MMP9, PPIB, RCN3, RPL18A, RPL27A, RPL30, RPL37, RPLP0, RPS11, RPS15, RPS16, RPS17, RPS2, RPS24, RPS28, RPS7, RPS8, RPS9, S100A12, S100A7, S100A8, SERPINF1, SERPINH1, SPARC, SPP1, TMSB10, TPT1, VIM
Column: 41598_2022_20244_MOESM1_ESM.xlsx-Table_S4-Unnamed_2
Caption: software, showing a mapping rate of 86.72% and 88.26% for ANTLER1 and ANTLER2 (Table **S2**)  Supplementary Information

Genes (9): COL2A1, CYP11A1, CYP17A1, FAS, GADD45G, GAPDH, SOX9, WNT11, WNT16
Column: 41598_2022_20244_MOESM1_ESM.xlsx-Table_S8-Table_S8_Primers_for_quantitative_real-time_PCR
Caption: software, showing a mapping rate of 86.72% and 88.26% for ANTLER1 and ANTLER2 (Table **S2**)  Supplementary Information

Paper: PMC9519574
